Source: Rummagene, which extracts columns of genes from supplementary tables. Genes are given as human symbols even where the study used another organism, and not in the table's order.

Genes (317): SERPINB1, HSD17B4, RAB27A, MOB3B, ASGR2, VASH1, IL17RA, ATP6V0A1, ATP2B1, ATP6AP1, ACO1, RIPOR2, PIM1, ZBED11, S100A4, SPP1, NDRG1, TUBA1B, MACC1, RHOU, DMXL2, HLA-DQA1, ADGRG1, TFRC, RNF175, SERPINB9, MMP14, ANKRD55, SLC38A6, ACAP2, RALA, ACP2, PRELID1, TSPAN32, SMS, PRKCA, MGAT1, RASAL2, TRPS1, WDFY3, DPP7, NHP2, ANXA2, PSTPIP2, RNASE2, IGSF6, FUCA1, SLC15A3, CTSZ, TESC, PTPRE, SAA1, PIK3R5, ENPP2, MNDA, TMPO, PLAC8, ADGRE2, RDX, DAPK1, FOLR2, SCAMP1, MEGF9, PLA2G7, TMEM138, FUT8, CORO1A, CUEDC1, ZNF438, IFNAR1, CALM3, COTL1, MCC, MARCKS, SLC7A8, IL1B, NPL, MT-CO3, S100A12, SLC39A11, PRDX1, DTNB, EBI3, CTSB, ZFHX3, IVD, DNASE2, TNIK, DAB2, CEBPB, HIF1A, ITGAM, MT-CO1, CCL3, RUBCNL, GRINA, MBD4, FMN1, ACP5, PLTP, C12orf75, ASAH1, NPC1, SERPINA1, MAP1S, CX3CR1, ZFP36L2, ATOX1, MSR1, JUNB, VAT1, RBM38, LGMN, RGS12, STMN1, FCGR1A, A2M, NCAPD2, STXBP2, IER2, VIM, RNF13, CYBB, IL1A, INPP5F, GNB4, NAV1, HRH2, BIN2, ARHGEF9, RUNX3, UGCG, RND3, LYZ, CD82, HMGB3, SERINC5, CAST, MYO1E, IFITM2, HLA-DMB, SLC1A3, ACP3, PRAM1, LAT2, CYB561A3, MAP1LC3A, SCARB2, SH2D3C, MT-CYB, SLC11A1, HIP1, IQGAP2, S100A8, CTSC, PTPN2, RAE1, UGP2, HSD17B14, LTB4R, ANTXR1, LGALS12, MERTK, CD84, ICAM3, SLC41A2, CTSL, GIMAP4, IL4I1, PLBD1, CELA1, MRC1, ADGRG3, GNPDA1, NFKBIZ, S100A9, TCN1, CMKLR1, BHLHE41, GOLGA4, DUSP6, BASP1, KLHL2, SLC25A37, PMP22, RAB13, CYP1B1, LIPA, IFITM3, TXN, MYO9B, S100B, PLXND1, DST, STARD13, TPP1, STOM, IGFBP4, MMP9, BTG1, PEBP1, RETN, KCNMA1, MT-ND4, TMTC2, SOD2, PLA2G4C, GLMP, NINJ1, ADISSP, TSPO, FOXP1, CTSD, ATP13A3, TNFRSF14, CD163L1, ANXA1, NRG1, COXFA4L3, SPATS2L, CHST13, NAIP, CABLES1, DENND2D, FCN1, SYNE1, CXCL1, ABCA1, ATP10A, LITAF, TTYH3, ARL4C, CXCL16, ZEB1, ME1, MCEMP1, CDK14, ALOX5AP, TNIP3, C19orf38, GPR84, CLEC5A, SIRPB2, CLEC10A, TMEM106B, ARHGEF6, NADK, ZSWIM6, LDLRAD3, PHF21A, PTMS, CREB5, ZYX, PSTPIP1, EMILIN2, POU2F2, ANKRD13D, SYNE2, ST6GAL1, ATP1B1, RNF149, MARCO, TNS3, PEA15, SQSTM1, RAPGEF1, PGA3, PTCRA, CD33, LRRK2, LTA4H, DRAM1, PGAM1, OLR1, GM2A, FRMD4A, ADAM19, ZC3H12C, TREM1, SIGLEC5, ADAMDEC1, CD59, PLD4, DENND5B, HPGDS, GAS2L3, HLA-A, GHRL, LY86, FCHO2, CSF3R, CSTB, TMEM117, FBXL5, ARL6IP1, ABHD12, TNFAIP2, AKT3, RRAGD, TOX2, NAMPT, C1orf162, HERC5, MCOLN2, EVL, MYO1D, CAT, MAP4K4, PTGER4, TNFRSF10D, APOE, CIITA, PTPN13, PLEK, LYSET, BRI3, APAF1
Column: 44477_2025_2_MOESM3_ESM.xlsx-iMGL1-Gene

Genes (1895): ITPK1, SQOR, SCAMP1, SPTBN1, ANXA5, PNKD, SERAC1, SPNS1, MYO7A, LRRC8C, ARHGAP26, HECTD2, GSTM2, PRELID1, OPRM1, IL1RN, ATOX1, ELAC2, SGPL1, TEX2, GAA, ARL6IP1, MRPL40, ATRAID, ZBTB46, ATP9B, TGIF1, TXNIP, RNF13, SNX20, CD44, STXBP5, SC5D, TMEM37, FCGBP, IMMP2L, IL16, AGAP3, RPP25, CDC42BPA, MYL5, VPS13A, HEG1, SHISAL2A, FUS, GSTK1, DDT, SNX5, AGO1, TWF1, PLA2G4C, APEX1, DCXR, BTBD9, ARHGAP10, IGF2R, CKAP4, PHTF2, DHRSX, MTSS1, GRK6, SEMA4D, RNF14, KIF3A, CD163, PPP1R12A, RAB11FIP1, MYH9, QKI, TIMP2, SRGAP1, LY96, CNN2, CCNL1, SLC38A12, ADGRG5, PEBP1, RELB, LAMTOR1, TAPT1, MITF, CLN6, SUSD6, RIMKLB, DLL1, CLEC4A, SLC29A3, DEXI, DGKH, RNF217, NDFIP2, MCOLN2, PYCARD, AXL, ITPR1, M6PR, CASP5, FNDC3B, SH3TC1, DNAAF9, BBS2, SUB1, LDLRAD3, MACROH2A1, IL10RA, MGAT4B, MCTP1, AGPAT4, HMOX2, SEC11A, LAMP1, STEAP3, COL23A1, GPAT3, ICA1, VPS26C, GNG12, EFHD2, WDR26, SLFN11, KCNK6, SLC39A1, CD163L1, DGKD, PLAC8, PPP1CA, ALOX5AP, EVL, NCK1, CMTM4, TMBIM4, MAPK13, MKNK1, RNF24, GPR68, CHEK2, ATP6V0A1, PPP1R16B, AMDHD2, TRPV2, CHIC1, NADK, MCRIP2, PLA2G15, ACP3, PEPD, NARS1, TBC1D9, TARBP2, KDM2A, PRXL2C, ZNF496, UNC5B, GLIPR1, ADAMDEC1, B2M, HIVEP1, ABCA1, NUDT3, CD36, RHOG, ZFAND5, IFI30, DMXL1, ATP6V0E2, IFI27L1, CALM2, LGALS9, CMTM1, SUSD3, PAN3, FAR2, MIOS, TBC1D22A, DOCK7, S100A4, S100A12, RNF125, TPM1, SLC39A13, P2RX4, MOB3B, C1QB, SH3RF1, YBX1, SH3RF3, FAM89A, CPLANE1, CD38, VAC14, ATP13A2, PGPEP1, MFSD1, PRKN, SCML1, VPS45, AP3S1, KCTD7, SAMTOR, PTMA, DYNLT3, NPL, CUEDC1, OSBPL8, PAK1, PPM1H, PFKFB2, ANXA4, HMOX1, FAM50A, CCL3, OAZ2, HLA-DRB1, ZDHHC3, FUCA1, NBEA, NDUFB2, FNIP2, IDH1, PLA2G7, GCLC, HNRNPD, MT-ND3, SGK1, RAB31, PATL1, ERCC6, IFT57, SLC25A19, UVSSA, IFITM3, SNX2, R3HDM2, ATP6V1C1, TSPAN3, DYNC2H1, CD93, NIBAN1, VPS53, PKIB, GSAP, TMEM86A, PCK2, STRADB, IL10, HMGCL, TNS3, MS4A4A, SASH1, SLC25A4, MIMS2, DBNL, ITCH, HLA-E, S100A8, TMEM106B, LOXL3, RNF19B, ATOSA, MT-ND4L, SCARB2, RTF2, NRP1, ATP1B1, CD59, HSPE1, EPSTI1, CDC123, NFATC2, CMKLR1, TRPM4, CAMK1D, CD33, ATXN7L1, ENOSF1, ADCY7, MRPS25, NUAK1, GPR84, BAG5, ESD, PLD4, RPS14, SELENOP, WIPI1, VPS13B, KLHL2, HPGDS, CD58, ADGRE3, SLC2A9, SSH2, EIF4G3, STX6, VNN2, FCER1G, VPS8, WASHC4, CNNM2, RIPOR2, PLEKHA5, CAMK1, HLA-DMB, CARD9, SAMHD1, SERPINA1, PPARG, BLVRA, MTMR6, GNPDA1, SBNO2, PAM, ADAM28, ATP6V0C, LRPAP1, CTSS, AHDC1, HAUS4, ADAP2, HPSE, TFEC, TSPAN31, GALK2, PPCDC, DDX21, LPCAT2, PRXL2B, HLA-DPA1, CASTOR1, LGALS3BP, PPA2, DTX2, FAR1, LMNA, CMTM7, DLG2, ALDH6A1, CEBPD, MTF2, LY86, TMEM176B, ALDH7A1, PRMT2IP, PTPN6, ZDHHC4, KTN1, CORO1A, LARGE1, MLF1, PHAF1, NCEH1, SNAPC3, MSR1, S100Z, INSIG2, C3AR1, CDC42SE2, TPGS1, LYRM2, PTPN13, SPATA13, PHACTR1, FBXO9, DAPK1, WSB1, CRYL1, PTPN2, APH1B, BCKDK, MTMR2, CDK4, CTSL, MYL12B, GAPT, VSIG4, TULP4, MOSPD1, DNAJC4, SMARCA2, CTSC, IL18BP, GDI2, FAM177A1, BNIP3, SEMA4C, ZBTB37, PITPNC1, COMMD6, GRINA, HTATIP2, CASS4, ACO1, RAB10, UBE2D1, ALDH1A2, BATF, TNFRSF10C, JAK2, CRTAP, ZNF217, ITGAX, ITPR2, TAGLN2, STK17A, CYB5A, PNPLA8, ANXA1, TBCA, ST13, TBC1D32, TESC, DHRS4, GCNT1, PRDX3, CCDC88C, KLHL24, FSCN1, C12orf75, HMGB1, ASAH1, UQCRC2, TFPT, RPS19, SNTB2, FILIP1L, APOE, CLTA, BIN2, C1RL, KLHL7, TRIT1, TANC2, RTN1, FGD4, NSD1, MAPK6, COTL1, PLXNA2, LCP2, TTC23, GPR160, COA1, MMP24OS, PAPSS2, HMGB2, GAS7, SLCO3A1, ACOT13, MACROD2, SLC36A1, SLFN5, CASP8, WWOX, TMEM26, CNRIP1, HSP90B1, RRAS, CKLF, TBC1D4, FGD2, GLUL, AP1AR, LYZ, SNCA, KIFC3, RABEPK, KCNK13, ALOX5, ACSL4, MSI2, GPR35, ERICH1, SPPL2A, ATP10A, RAB39A, GRK2, ANKRD28, MARCKSL1, SNTB1, MYO1F, STEAP1B, FAM78A, DENND3, ASGR2, ATP6AP2, FTH1, EXOC6, RNASE6, LACC1, NMNAT3, ITGB5, YWHAH, OSTM1, UBE2H, MT-CO2, ETS2, SPG21, BCAP31, TICAM1, NDST2, PTPN18, TIAM1, CLCN7, CCND3, EPB41L2, MINDY2, RHOQ, TFEB, PLD3, NOTCH2NLC, CNTRL, APBB1IP, ISCU, EEPD1, DOCK8, SLC35F6, RBM38, JAZF1, DRAM1, H3-3B, SEPTIN11, GNS, IMMT, MZT2A, METTL9, ZNF124, MRPL33, MGLL, SEMA3A, CD226, KMO, S100A9, SLC8A1, NBN, C1orf122, ITSN1, SLC25A24, ERC2, BLNK, PPP3CA, SCP2, CSNK1G2, SKIC3, PCBD1, TPD52L2, SNX24, SNRPB, PRR5, LRP1, RAB3IL1, MT-ATP6, CD300C, TLR8, MAF, JPT1, EDNRA, RAD51B, EBI3, IER5L, NCF1, QPCT, ACAT1, CREBL2, L3MBTL3, PCDHGA10, EGFL7, MCC, OAS2, LSM7, TNFAIP8, TTYH3, NAA25, PTGR2, SH3PXD2A, TMEM106A, DSTN, ADAM9, ARHGAP25, CLTC, DHRS3, NFAT5, DCTPP1, ARHGAP45, RPS6KA3, NEU3, DSE, TNFAIP6, SLC9A9, HLA-B, CCDC92, RPS6KA1, USP15, RAB8A, CD68, WDR11, GHRL, LHFPL2, PADI2, RGS18, TALDO1, CD300A, PIP4K2A, CYP4V2, WASHC2A, GNAQ, PYGL, BMP2K, CHI3L1, SGSH, TNF, GTF2I, SEC22B, SLC7A7, SAMD4A, TMEM236, CTSK, SERINC1, DISP1, DMAC1, GOLGA4, MYEF2, PI4K2A, RHOF, ANK2, NUDT5, JAML, GNG2, ACSL3, PRNP, NEU1, PTPN1, ZDHHC19, LAMP2, LPXN, STN1, HNRNPA2B1, RESF1, GBE1, HIBADH, ZYX, SH2D3C, DNPEP, PHF21A, STAT1, KDM7A, SOD1, STARD3NL, KLHL6, G0S2, PAPSS1, SLCO2B1, PRKAR2B, EPS15, RHNO1, ROBO1, ARHGAP31, ST3GAL6, PIK3R1, TM2D2, LGALS3, A2M, CD63, GPD2, SLC6A6, B3GNT5, RASGEF1B, NT5DC1, LGMN, TLR4, ADARB1, MPC1, TCEAL9, NLN, FLI1, CEACAM4, HNRNPA1, PALS1, LPAR6, DHDDS, FAM110B, LST1, SLC11A2, UBA6, SRGN, SLC35E3, SRSF3, ARPC3, EHD4, EMILIN2, CD83, SLC39A7, MED13L, PIR, ZKSCAN8, CCL2, ORAI3, TFRC, CCT8, CBX1, RAB42, CCL5, IFNAR1, GPX4, WWC3, TTC7B, XYLT1, NOAZFP, SH3PXD2B, PIK3CD, FRMD4A, BSCL2, RABAC1, H2AZ1, JUND, NPHP3, TUBB, CERS4, PLCB2, MGAT1, MARCKS, ALCAM, ATP6V0B, MYO1E, SNX8, CCSER1, LYST, SMIM3, ACTR8, FLOT1, ZHX2, MTDH, MBD4, UBR4, TAB2, CRY1, BRI3, SNN, PCGF5, VAT1, FRMD4B, SAT2, PPP2R2A, TMTC2, SKIL, AFG1L, GPR155, ZNF664, C1QC, AGTRAP, PTPRC, PLEKHM2, PPIB, NDN, OTOA, PLXND1, BCAT1, CREG1, FCGR2B, HSDL1, CALR, IPCEF1, SMCO4, CBL, NCOA3, ABCG1, NBPF19, ARHGAP24, ANKRD44, STK4, ZEB2, HDAC9, SP100, IL21R, EZR, GALNT10, GPR137B, USP3, NFKB2, CAPRIN2, AFG3L2, MERTK, CX3CR1, RABEP1, PINK1, ADGRE1, CYP27A1, DAAM1, PARP10, OGFRL1, MOB1A, UBE2D2, BNIP3L, HAGHL, NAAA, CTTNBP2, TTC1, RHOH, AIG1, SELENOW, CD14, KCTD12, MYL12A, CTSB, CD82, HS3ST3B1, NDUFB9, MYO9B, ARMCX1, IGFBP4, MAGED2, SEL1L3, CYSLTR1, MOAP1, PLSCR1, CTSA, HCST, UGP2, HS1BP3, COPRS, DHTKD1, ADA2, SLC45A4, FAM107B, NLRP1, SSH3, ZNF438, OLFML3, RAB20, IRAK1, MPEG1, ATAD2B, CLEC10A, DHRS4L2, APOC1, GSTO1, CD37, SQLE, FAU, RAB5C, TRAPPC2L, CCM2L, NAGK, NEK1, MOB3A, TBC1D14, HNRNPK, MORN2, TBXAS1, TRAM1, CDK2AP2, GGA1, NAA38, STX7, PDE4DIP, TOX2, BHLHE41, MEGF9, CALM1, SIGLEC10, ARHGEF10L, SLC38A6, CRLF3, SPRED1, PAXX, TNIK, ME1, TMBIM1, SULT1A1, RDX, HCLS1, PRMT9, DICER1, H2AZ2, LBR, GLMP, ADGRE2, RIN2, PDE4D, TCN1, PSAP, GLA, PLOD3, FMN1, SOBP, SH3BGRL3, RBPJ, RFC2, ERO1B, APLP2, SLC16A10, ACTN1, LPGAT1, PARVG, GMFB, PNN, IL2RG, YBX3, TM9SF4, CBLB, ITGAM, BBS7, VOPP1, TIPARP, ENTPD1, ST3GAL1, NDRG1, ITGB7, COA8, SET, CD86, MARK4, ZNF609, AP1B1, FDX2, FLNA, AHR, SOD2, PROCR, GRAMD1A, ELL2, PRKCA, CEPT1, CFAP36, STK17B, PACC1, GSE1, INPP4B, SLC1A3, ZG16B, GPRIN3, RIN3, ANP32B, EIF4A1, COQ2, FHAD1, CHCHD10, LCP1, VTI1B, SPATS2L, LYSET, PCMT1, EIF4G2, ELOB, MX1, ASAP1, FGL2, PRDX1, PLEKHF2, TMEM144, NCOA4, ANXA7, BID, G3BP1, IPO13, HIP1, SAV1, MEF2C, DENND11, USP10, UQCR11, CYB561A3, SPIRE1, TMEM147, PGM2, FAM20C, PTP4A2, B4GALT5, PSD4, CNR2, CNFN, PLIN2, TCF4, SLC44A2, PIK3R5, TMCC3, GHDC, AHCY, ATP2C1, CNOT2, FCGR3A, ZNF385A, DCTD, PHC2, AP2A2, DIAPH1, ABCC4, PTEN, PBDC1, SMURF1, MAP3K20, SRSF9, CHMP2B, TNFSF13, ACAP2, PIM1, IGF2BP3, CTTNBP2NL, CALCOCO2, H4C3, SLC9B1, REX1BD, ACTN4, RRAGC, TES, FEZ1, APBB2, SNX29, SLC7A8, SCCPDH, ATP5ME, LYPLA1, HMGN1, PALLD, RBM19, SELENOS, ABHD12, CYTIP, EPB41L3, ZNF148, SLC43A2, MGAM, CXCL16, TYMP, GPR85, GPNMB, SLC67A1, SLC17A5, DENND2D, COP1, WDR19, AOAH, PKN2, PTCRA, BIN3, TNFRSF1B, ODC1, NFATC3, PTGER4, TET2, SLC2A8, ARID3A, TMEM169, TBC1D2, PPP1CB, DAD1, PCLAF, STARD13, HPS4, FMNL2, SFMBT2, GALC, OTULINL, RMND5B, CCND1, PLB1, ARAP1, SPOPL, RAB4B, HADHB, GSTZ1, MMADHC, KCNQ1, ABHD6, PGM2L1, TUT4, PLTP, GIMAP8, BDH2, ADI1, PGBD1, VASH1, TPP1, DOCK10, ID2, TNFSF10, DRAP1, PTPRG, PCM1, SHB, ATP2B4, PALD1, KLF7, PIK3R6, GPR34, TMEM87B, CCDC50, ACP2, ARF5, NFKBIA, WWP2, SSBP2, RNASET2, RPS15A, FTL, HSPA9, TBC1D8, TOP1, PTGIR, NDRG2, TTC17, WAPL, TRPS1, CHD1, MLST8, TSPAN14, HLA-DQB1, DGLUCY, SH3KBP1, VPS41, FEM1B, IMPA2, FABP5, TTC38, CLEC4E, FNIP1, IFNAR2, PPP1R15A, FOXP1, UBASH3B, RIMOC1, MARK2, CLEC2B, ISOC2, LDLRAD4, ARHGAP21, OSBPL1A, QTGAL, GK, FCGRT, CAPG, ANKRD12, NISCH, ANO10, UTRN, KATNAL2, RAB32, SHTN1, CLNS1A, PANX1, PTPN22, NOD2, ATP6V1D, ARRDC3, SRA1, NINJ1, RHOBTB3, ATP6AP1, FGR, SENP6, SYNE1, BEST1, LIMS1, SMU1, NOP10, RGL1, DDB1, DENND4C, CALU, MICAL2, CCL13, KLF6, VDR, HMGXB3, SIGLEC1, HHEX, TNFAIP2, TBC1D1, TENM4, DAPP1, RNF149, NAA20, PSMC4, CPNE8, PHACTR2, WNK1, PDXK, PTPN7, IFI6, CSF3R, CBFA2T3, GSDME, CD81, SPECC1, KIF13A, TRAF3IP2, MYOF, FKBP5, CCDC93, ADAMTS10, RENBP, DST, VIM, SLC7A6, RAB5A, CERT1, GLYR1, CLIC1, HSD17B4, CCL4, TMPO, AKR1A1, GATM, UNC13B, DAB2, ACAA2, LRRK2, ICAM3, ENPP4, ATP6V1F, MGMT, ARL5A, OSGIN2, IFNGR1, SIPA1L1, ABRACL, EPDR1, FAM234A, BEX4, KYNU, AGPAT5, DISC1, ELMO1, SND1, OPTN, LRRK1, HERC5, UBA7, TRAPPC6A, KPNB1, STXBP2, GM2A, DDRGK1, NR1H3, NDUFV2, COLEC12, FKBP15, FES, RTL8C, SORT1, ENTPD6, CPVL, CIITA, IRGQ, SERPINF1, DPP7, RXRA, DSTYK, SRI, CGRRF1, UBE2L6, GCH1, ZMIZ1, TRIM37, UPF2, UFSP2, RASSF2, MTHFS, SCD, RAPGEF5, LILRA5, CHST15, ZFP36L2, CD302, HNRNPM, HIF1A, CIMAP1B, SLC41A2, IFITM2, RASSF4, FOLR2, MBOAT7, AIF1, SMS, CDC42SE1, DOCK5, CHD4, ATG9A, PLEK, TTC39C, SIGLEC12, HAVCR2, CIB1, FFAR4, KLHDC8B, NUMB, DUSP4, TMEM38B, PFN1, CDYL2, BTN3A2, MOB1B, ABCC5, TPRA1, PLEKHB2, ZC3H12A, MMD, PSTPIP1, ILRUN, MRC1, RSBN1L, SLC2A6, SLC15A3, TASOR, APBA1, RUFY3, RBMS2, ARHGEF6, GRB2, CD101, WBP2, UACA, AOPEP, METTL8, DOCK4, ELF2, ZEB1, VMA22, SLC1A4, PTK2B, PCSK5, GLIPR2, MTHFD2, TNIP1, SLC25A37, CXCL8, PLP2, HSD17B11, WASHC2C, ADORA3, H1-4, PECAM1, RHBDF2, IPMK, SGTB, SNX6, RNF144B, MMP14, CD84, LRRC4, DENND1B, DMXL2, PLAGL2, CLN8, TIMP1, HERPUD1, LPAR5, TBC1D5, ERBIN, DDX5, PTAFR, CXCL1, ATG16L2, SLX9, WDFY4, AAMDC, BEX3, PRRC2B, FCGR1A, PLBD1, ZBED11, TRIM69, INPP5B, MIPEP, ANXA2, CTSD, DPEP2, KIF13B, APIP, GOLPH3, ALPK1, RGS10, CBX5, CCNH, TMEM117, STK38, ARHGEF11, NBPF1, GPSM3, NOL4L, ARSG, NUP210, HIVEP3, IFIH1, MYCBP, HERPUD2, ACVR1B, MRC2, NAGLU, ITGB1, IFT122, AKNA, CEP128, SPART, JUN, GIMAP5, DENND10, CARD16, CDK14, C5AR1, IGFLR1, CD74, GNPTAB, TMEM131L, NUS1, STOM, IER2, TRAF3, TMCC1, MDM2, IL4I1, ARHGEF1, NEDD9, HLA-DRA, CHKA, NPC2, DNMBP, UBE3D, EVI2B, DAB1, BCL2L1, TCEAL3, GAB2, CRYBB1, DNASE2, COX6C, CPQ, CPD, MIA2, OLFML2B, TREM2, FGGY, LARP1, MBNL1, AP2S1, TUBA1C, PDE4B, APOBR, EXT1, PLD1, UQCRC1, TBC1D10C, MCF2L2, NPC1, PTMS, CELF2, DNPH1, HLA-DPB1, PSMB9, PCNX2, SERPINB6, SLC48A1, GBA1, SYT6, PRDX4, PNP, UST, APLF, NFE2L3, AGTPBP1, LSP1, CTNND1, RRAS2, CAST, SLC16A6, IL1A, SUMF2, SLC38A7, CEP85L, DNAH14, RIT1, CCL3L1, GOLGB1, CUTA, CPED1, LMAN1, ADAM10, NFE2L2, SETD2, ZNRF1, ZBED1, SSR1, MB21D2, LGR4, CD99, VSIR, FHIT, MAP1LC3A, SPATC1, ASH1L, ARRB2, PER3, RDH11, FAM3C, ITGA9, MAP2K1, BCL6, RILPL2, ALMS1, MARCO, SAA1, MS4A4E, HMGA1, CDS2, ACAP1, IARS2, CPM, PDZD11, PIK3AP1, ATP2A3, SOCS3, ATG7, MYL6B, YDJC, GYPC, SPRY1, ARHGAP15, TMEM51, ZFP36L1, HSPB1, KMT2C, SMARCA1, ADA, ZNF652, HEXB, CD1D, HLA-DMA, TSC1, ADAMTS12, PRDX5, SPP1, TPM3, LONP1, PCYOX1, SPATA7, TGM2, MBP, S1PR2, AQP9, C2, HLA-DRB5, SMIM29, E2F3, CAP1, NINJ2, PDGFC, CLYBL, CISD2, GOLGA2, SIRPB1, LYRM4, CARMIL1, NLRP3, ARHGAP9, SLC39A8, RASSF5, NAIP, PPA1, MAFB, C1orf162, PFKM, TNFRSF14, PARM1, DTNB, MS4A6A, ERP29, CADM1, PPP6R3, OPLAH, FGL1, AP2M1, CDC14B, SLC12A9, CNIH3, KCNMA1, BST1, RAB6A, EHD1, PLCG2, SLC43A3, LAMTOR5, TMEM138, LYL1, NAALADL2, ACP5, DOK2, PHYH, BANK1, ADCK2, SDF2L1, EDEM2, LAPTM4A, CYP2S1, RETSAT, HEXA, GIMAP4, NIPSNAP2, C1QA, LAIR1, ATP11A, KIDINS220, CD1C, CYFIP1, DDHD1, MAPDA, ZFYVE26, MPP1, WDR7, MLEC, BAIAP2, UAP1L1, CYP1B1, TEC, CYRIB, SLC9A6, BRI3BP, NF1, ABCA7, SFXN5, BICD1, OPHN1, RAPGEF2, LYN, PACS2, PRPSAP1, GNB4, TOM1, GRN, FGD6, LIPA, MAML2, VEGFB, ADGRG1, RASGRP1, GABARAPL1, SAT1, SIPA1L3, UQCC5, AKAP13, GLRX, CUEDC2, CTSZ, BLVRB, ADH5, DLAT, SLC2A3, RSL24D1, LGALS12, FCGR2A, CDC42EP3, SLC26A11, HRH2, CSTB, MTHFR, CLTCL1, PLEKHO1, BTG3, RFLNB, MAPK14, HMGN2, UNC93B1, MDM4, EEF1D, CHD6, PLXDC2, ST18, MEF2A, IL17RA, NECTIN2, DEK, CARHSP1, HACD4, TCEAL4, RASAL3, SMURF2, CLEC5A, RAC2, PMP22, PCLO, ACSL1, STEAP4, NRP2, GOLIM4, CD80, NDUFA12, SEMA6B, WAS, GPBAR1, ANKRD13D, ADGRG3, APAF1, SDSL, DYNLT5, BAZ1A, ZSWIM6, SH3BP1, ARL4C, IFT88, H3-3A, HSD17B14, SQSTM1, IL10RB, HNRNPLL, NECAP2, SLC16A3, ZDHHC14, PHC1, RASA4B, LAMB3, RANBP10, LRPPRC, RND3, SP140, PPFIBP2, CREB5, FOXN3, WNT5A, LAT2, SLC11A1, FLCN, SLC22A15, MAX, HNRNPR, RAB13, TSPAN4, NIN, NXN, TPRG1L, ACP6, MAML3, TMEM263, CHSY3, SFPQ, SEZ6L2, SLA, FCHO2, GPR137, RAE1, VAV3, SLAMF8, RAB1A, CALM3, OAS3, AKT3, GALNT1, TNFRSF10D, ARHGDIB, RFX7, CPT2, IQGAP2, MCM5, IRF2BP2, SIRT2, GADD45A, IKZF1, CAT, KDM5A, GIPR, IFRD1, RPS11, DARS1, TSC22D1, RAP1A, ATP1B3, TUBA1B, AKAP9, SACM1L, FERMT3, RASA2, TMEM115, MT-ND1, RUNX3, PPM1G, SIPA1L2, MGST3, COXFA4L3, FPR1, RALGAPA2, BAZ2B, ATP6V0D2, FUT8, SESN2, ARL8B, GSN, FAM135A, SPIN1, PLAUR, KLF13, FNBP1, MFSD12, ACADSB, GLCCI1, PPT1, STK38L, HLA-DQA1, P2RY13, AK6, HOMER3, NENF, RNASEK, PDE6B, SF3A3, RNH1, H1-2, PGA5, RBMS1, RAB27A, GINM1, FAH, TRIB1, LRRC8D, MMP9, MTR, TSPAN33, WDFY1, SLC3A2, LACTB, NKG7, PRXL2A, VAMP4, PICALM, ARID5B, GNAI1, NUCLEOLIN, PTK2, MACC1, POLG2, MCEMP1, MS4A7, ADCY3, BCL2L11, NABP1, STAB1, RNF213, CD47, CRYBG1, TRIM22, REL, PLBD2, PEAK1, FBXW11, SH3BP5, RUFY1, DDIT3, VASP, GPI, RBM47, CAPZB, CEP43, ZC3H12C, LTB, UCP2, CREM, VWA5A, HSD17B12, LSS, ATF5, F11R, LAMC1, C1orf54, ARFIP1, BMF, XAF1, SMARCC1, OGFR, ICAM1, RAP2B, FERRY3, PARP12, DNAJC5, C3, FSTL3, C12orf57, TMEM131, PTGER2, TMIGD3, ETV6, RPSA, FUOM, HLA-DQA2, GLO1, PPARA, DTWD2, COL26A1, TBL1XR1, IL6R, POLK, NSUN7, FER, RGS19, CPPED1, MIS18BP1, NOTCH1, HVCN1, SDCBP, PSENEN
Column: 44477_2025_2_MOESM3_ESM.xlsx-iMGL2-Gene

Genes (1405): STK17B, COMMD6, COL9A2, SUSD6, CAP1, SLC39A8, BCAT1, FKBP15, DOK2, ENPP2, RIPOR2, COL23A1, PCGF5, CEP128, POLG2, SLC39A1, DPYD, GPR85, EMG1, SERPINA1, NDUFA12, DNAJC9, ZNF148, HLA-DOA, SP140, RAB11FIP4, CUEDC1, S100A12, WSB1, RNF144B, ZNF438, HECTD2, LMBRD1, TET2, NFATC2, TRAF3, STEAP1B, ACTN4, CTTNBP2, GMFB, CYBB, G0S2, GPRIN3, VOPP1, MTLN, STIM2, SAMSN1, PHIP, IFITM2, GLIPR2, AP2S1, GLIPR1, PLXDC2, ID2, MRPL33, SPATS2, MYO1G, SGTB, KLHL6, MNDA, PPP1R15A, S100Z, LDHB, GPX4, KDM5A, CLTC, DENND1B, TPD52L2, TNFAIP3, FILIP1L, BANK1, IFITM3, ITPR1, SAT1, TXNIP, TUT4, RAB11FIP1, HSPB1, ALOX5, SKAP2, CREM, SERPINF1, OTULINL, RHOC, SAMTOR, MRC1, FNIP2, TTC23, EIF6, TMEM51, CTSC, ALDH2, RHOQ, HLA-A, SEC22B, APAF1, GAB2, VPS37C, PEPD, IDH1, HMOX1, HLA-DPA1, SIPA1L3, HLA-DPB1, HEXA, PI4K2A, PIK3AP1, HGSNAT, REX1BD, ARSB, DAD1, BTG3, TFEC, VPS13B, ERICH1, SH3BGRL3, PEBP1, CD300A, SIGLEC11, FAR1, JAZF1, HLA-DQB2, TSPAN15, FGD6, AKAP6, RASGEF1B, AKAP13, GPRC5C, NOAZFP, FCGRT, STK38L, CMTM7, TLR8, RALGAPA2, HLA-DQA2, TNFRSF10C, SLC30A10, MGAT4A, SPN, LONP1, SEZ6L2, SNCA, MYEOV, LILRA5, ATP6V0B, CALCOCO2, CARD9, SLCO4C1, ROBO1, MACROH2A1, L3MBTL3, IL18, CRTAP, NDRG2, DSE, FPR1, PAM, ADGRE3, RXRA, RNASET2, C5AR1, RAB5C, BTBD9, ZFP36L1, SRGN, DUSP6, TLR10, S100A8, ZC3H12C, OSBPL1A, CSTB, PTAFR, TBC1D9, SFXN4, CARHSP1, GPD2, CALU, TBCA, SUMF2, KLF7, CLN8, MTR, PLEKHA5, PRELID1, LAMTOR1, PLB1, CCR6, TUBB, NCK1, DRAP1, ZEB1, BTG2, NPC2, CD14, CST7, UBE2H, NDUFB9, HSP90B1, CD44, CARMIL1, S100A9, FDX2, GATM, ATG4C, GCH1, RAD51B, WASHC2C, CPED1, ELF2, SLC43A3, SMARCA2, C3AR1, WDFY4, LY96, PAICS, ANTXR1, MAP1S, IQGAP2, RETREG2, GAB3, PNKD, C2CD3, NFKBIA, GSN, RTN1, RNF145, BEX4, GCLC, FUCA1, ACP6, TLCD2, AP3S1, ANKFY1, GCNT1, LTB, PCBP3, GALNT7, UGP2, FLOT1, CEMIP2, POLK, MICOS10, PROCR, TMBIM4, PPP1R12B, GM2A, CBX1, HNRNPLL, NAMPT, HCST, UTF1, MT-ND3, NINJ1, UBASH3B, ST3GAL2, CD58, PRDX5, AAMDC, TMEM154, SMURF2, RNF13, MICAL2, PAG1, VEGFB, PPP1CC, PKIB, FGD2, ZNF609, MRC2, DPF3, NADK, TNFSF10, FAM117A, TAB2, CALR, SLC38A1, BCL2L11, COX17, SNX6, CLEC4A, WDFY3, SERPINB6, ITCH, SDC2, ATP8B4, PCM1, DAPK1, ACSL1, DIAPH1, MSI2, SLC67A1, PALD1, HELZ, ZYG11B, WBP2, RASA3, PHLDA1, LYZ, ZMIZ1, MOB3A, NR3C1, S100A4, INSIG2, CCNH, RAP1A, GBE1, PAPSS1, TICAM1, SPIRE1, TRAFD1, DAAM1, TMEM106A, CYTIP, FGL2, SLC39A11, GRIP1, CMTM1, FGGY, TRIM8, PHACTR2, RHOBTB3, PLD4, OGFRL1, AGTRAP, PLP2, ADA2, H4C3, GAS7, ELMO1, CADM1, NOD2, EPS15, C1QB, CKLF, PPP1R16B, NPL, VAV3, PPP3CA, EMILIN2, CD207, USP15, NRIP1, CUTA, COL26A1, HLA-DQB1, ZC3H12A, QKI, MMP9, BLNK, IRF8, CCDC93, PLEC, GPR68, RNF24, SULF2, GNG7, ERBIN, C1RL, SASH1, PITPNC1, MYOF, TOX, B3GNT5, GNS, HSH2D, DMXL2, FAM3C, COL18A1, SQOR, LYST, UQCC5, IL1RN, MOB3B, SLC16A6, TM9SF4, STAB1, ACVR1B, VTI1B, ADISSP, MIA2, EEPD1, SMCO4, RDH11, IGSF6, DNPH1, DCP2, EHD1, IL1A, COQ2, PSTPIP2, RAB8A, MPZL3, MINDY2, SCARB2, CAPG, ATP6V1H, LHFPL2, GLCCI1, HEATR5B, ACAP2, ADAM19, BNIP3L, PYGL, BLVRB, HSPA9, VAT1, DOCK5, GLMP, PADI2, MOCOS, LRRK1, CIRBP, TIMP2, PIK3R1, PPFIBP1, PDIA6, SLC38A6, PTPN18, YWHAH, RABEP1, PDXK, PTPN13, CDK16, SLFN5, MTHFD2, ACAA2, SLC3A2, METRN, WDR26, PARL, CASP4, GIMAP6, SH3PXD2A, SLAMF8, ST6GAL1, MT-ND5, ABHD12, TENM4, APOBR, UTRN, PPP2R2A, CA2, NDUFAF8, SEMA4C, CTSS, KDM7A, ZBTB46, SPART, DENND11, DNASE2, GAPT, LBR, GYG1, RAB35, SLC36A1, AP1B1, SH3BP1, MARCKS, SLC15A3, ADH5, GNG2, HLA-DRA, GNPDA1, SLCO3A1, AGAP3, UBE2E3, LAPTM4A, EDNRA, PALLD, ADARB1, LYSET, RAP2A, LAMP1, FKBP5, ATF5, PLD1, ADORA3, ATP2B1, IER5L, SNX24, PFKP, CBX5, C1orf54, SLC1A4, CD47, IPCEF1, B4GALT5, FTH1, CERT1, SOD1, RGL1, ANKRD13D, LMNA, MAGED2, G3BP1, SLC7A7, TMEM131, TWF1, RAB20, PHTF2, TGFBI, CCDC88B, AHDC1, GSTM2, DUSP4, SLC18A2, NXN, CD101, CIB1, ATOX1, PGA5, GRB2, WWOX, GALNT12, MCUB, MS4A4A, UCP2, PLOD3, GTF2I, ARF6, DNAAF9, TBC1D14, IKZF1, MBD4, MS4A4E, C1QC, STK17A, KRT8, EPN1, SYNGR2, PHF19, TIMP1, ATAD2B, CALM2, YBX3, PLIN2, REL, E2F3, RBMS2, RNF141, GALC, DCXR, NEK6, GOLIM4, GBA1, MARCKSL1, NLRP1, EGLN1, ATP1B3, IRAG2, MED13L, SLC45A4, ITSN1, PEAK1, S100PBP, ITGB7, MYO1D, HAUS4, SSR1, PTEN, GABARAPL2, AHCYL2, ACSL4, NSD1, RAB1A, CD1A, MT-ND1, AKR1A1, TNFRSF14, NUMB, HHEX, TNFSF13B, INPP5B, FCGBP, ACAP1, PLAUR, IMMT, KDM5B, MS4A7, COX7B, BDH2, LATS2, RAPGEF1, ATP11C, PLA2G7, ATP6V1F, SLC43A2, AOAH, PIP4K2A, SMS, CNIH4, MINDY1, PARM1, SMARCC1, RAB7B, RAB7A, APOC2, CD52, ATG7, ADGRE1, UGCG, RIN3, TNFRSF1B, CSF1, GSTP1, PLSCR1, CNIH1, CD68, HDAC9, VCL, PLBD1, CIMAP1B, ALCAM, CPD, CIITA, MT-CO3, APBB1IP, ARID5B, DHRS3, PECAM1, ACP2, RUNX1, UBE2E2, JAML, RPS6KA5, TAGAP, STX6, TTLL4, CD37, SLC25A19, DISP1, CD74, PPP6R3, RETN, TPGS1, TOM1, HMOX2, MTMR2, PDCD5, HLA-DRB1, SAV1, NLN, BSCL2, MTDH, CHMP4B, ANO10, PLXNC1, TMEM123, FNIP1, NOL4L, SOD2, GSAP, SLC12A8, MPZL2, EXT1, NUP210, NNT, IFNAR1, DENND5B, HSD17B12, CD36, CLTA, GRINA, SMPDL3A, NDUFS3, NFAT5, ASAH1, ATOSA, LNPK, GIMAP8, RASAL2, PTK2B, ATP5MF, ENTPD1, FGD4, ADCY7, CD63, RBPJ, CAMK1D, TUBA1B, ITGAL, IGFLR1, ACP3, LAIR1, PPFIA4, RAMP1, GRAMD1A, PPA2, CHST15, CRYBG1, PRNP, FCGR2A, LGALS3, GRK3, CRYL1, GDI2, MERTK, RUNX3, LTA4H, OAZ2, ASH1L, IVNS1ABP, ELOB, AHCYL1, RRAS, ADAM8, PRMT2IP, LIMK2, BCKDK, HEXB, SPRED1, LRPPRC, AKAP9, FAH, DGLUCY, FBXO2, TOP1, OSBPL8, CHI3L1, GAMT, PLEKHB2, PCK2, RANBP10, CNR2, CLEC10A, TGFB1, PSMB9, PDE4D, PLAC8, CTNND1, ADAP2, FLT1, RAPGEF2, BCAP31, RPS6KA1, KCTD12, CRIP1, LDLRAD4, UQCR11, MFSD1, MBNL1, HLA-DQA1, HADHB, SIGLEC10, IL6R, HSD17B14, GHITM, FGR, CFAP119, HSPD1, RNF213, ADAMTS10, FERMT3, TMEM176B, SLC11A2, GPX3, ZNF589, FHDC1, C12orf75, SLC7A5, TCEAL9, MCTP1, USP3, SAT2, MYO18A, MFSD12, NEIL1, TYROBP, WDFY1, HNMT, STAT2, ACTN1, HERPUD1, UQCRC1, FHIT, PIK3CD, VMP1, SEC62, MYL12A, SLC37A3, GLUL, CCL2, CD84, MT-CO2, ADGRE5, CREG1, CAPZB, HLCS, ATP10A, FABP5, FCGR1A, GALNT1, LCP2, PPA1, FNDC3B, CELA1, PTPN6, PTPN1, NDUFS7, MMD, ACAT1, WAPL, MAML2, CNN2, FCER1G, BHLHE40, RNASE6, CTSD, CYFIP1, TCEAL3, ABCC4, PACC1, GPR84, RAB10, MCRIP2, CAMK1, PMP22, ST13, NOP10, CBFA2T3, FUOM, COTL1, GIPR, AKNA, UBE2V1, GCHFR, TBC1D2B, SLCO2B1, WIPI1, CCSER1, CCND3, ARHGAP31, TASOR, RBSN, ZNF366, PYCARD, CASP5, PAK1, SLC38A7, ARAP1, MRPS25, ANKRD55, GPR155, AGPAT4, SHOC1, SIRPD, TCF4, ADI1, STK4, BCAR3, SERPINB1, GPAT3, ALDH1A2, DST, MKNK1, ZFP36L2, LIPA, IRF4, CALM1, AIF1, CANX, ISOC2, CD300LB, RAB32, UNC5B, SEMA4D, SH3TC1, MOB1B, CMKLR1, PDZD11, NIBAN1, ADAM28, KDM2A, TBL1X, SUB1, NFKB1, ATXN1, FUT8, FTL, TMEM38B, C3, PLEKHO2, AGO1, TSPAN3, PALS1, TNFSF13, STOM, SRI, TUBA1C, EXOC6, CLNS1A, ELK3, CD81, MAFB, CAST, NAGK, CLINT1, FES, GADD45B, CCDC50, SLC2A3, APLP2, GGA1, LMTK2, BLOC1S1, CDC42SE2, NCOA4, MAF, SLC16A10, CHD4, IL4I1, ARHGEF11, BASP1, RGS2, IMMP2L, PRDM1, CYSLTR2, IGF2R, TFRC, UQCRQ, PKN2, ITPR2, STK38, SLC8A1, DAPP1, CDC123, C12orf57, TFEB, RIN2, DYNLT3, MAP4K4, DHCR24, UBE3D, CSF3R, CLIP2, PFN1, BAIAP2, NDUFV2, RFLNB, EVI2B, TRIM13, MS4A6A, TMEM87B, NCOA3, ATP6V1C1, IRF2BP2, CTSB, GRAMD2B, ARHGAP4, APH1B, TNF, APP, LYL1, GSTZ1, AOPEP, ZNF385A, LMBR1L, TNFRSF10D, KCNQ1, C19orf38, LRRC25, XYLT1, DOCK8, PLEKHO1, EHD4, HLA-DMB, GLO1, SPIN1, KCNK6, HLA-DRB5, PSAP, MYH9, RSBN1L, ARHGAP5, VSIR, RPL12, EZR, IFI16, RHOH, ATP5ME, SPECC1, NDUFA13, HLA-DMA, SMYD3, LST1, TRPM4, LAMC1, SLC39A7, RAB4B, SEPTIN11, CDK6, NARS1, MGST3, CD86, JAK2, RAB39A, SPP1, RGS10, DYNC1I2, ZNF124, IFITM1, RASAL1, ITGAX, DENND2D, RNASE2, ADAMDEC1, TPP1, ACO1, RBM39, DDX5, SIRPB1, M6PR, CDK4, ITGB5, NKG7, BRI3, NAGLU, MBP, SPG21, MCF2L2, TXN, IL18R1, MARK2, SLC25A3, NF1, ABCC1, TCEAL4, GPR35, MYL6B, LAMP2, DICER1, SPATS2L, UQCRC2, FCHO2, ZEB2, TAGLN2, SHISAL2A, ST14, YBX1, RNH1, ARL6IP1, PHC2, ARID3A, MYL12B, MYO1F, METTL9, LMO2, ICAM1, PRR5L, GLA, EPSTI1, COP1, TBC1D22A, MRPL12, TNIK, BAZ2B, ADGRG5, GNA15, STAT1, LMNB1, DDX60L, NISCH, RBMS1, GAA, GSTO1, PARVG, NENF, PRDX1, MT-ATP6, CREB5, ARPC3, ASAP1, BEST1, ARHGAP9, ATXN7L1, COX6C, UPF2, SOCS3, PRKAR2B, JUND, HACD4, KLF3, HERC1, DDT, PTPN2, CARD16, RNASEK, VGLL4, SMURF1, CYRIB, TGM2, P2RY12, RHBDF2, ASGR2, LPXN, KYNU, FFAR4, SGK1, RNF19B, TBC1D1, RBM19, SORT1, TRAPPC2L, BCL2L1, CFLAR, ADCK2, VAC14, VPS8, ST3GAL1, RAP2B, TTC7A, IL10RB, PLA2G4C, KPNB1, ATG16L2, DMXL1, UNC93B1, ROCK1, SLC11A1, SETD2, DNAJC5, TMIGD3, CD93, ICAM3, ITPK1, SP100, ZDHHC4, ARHGAP15, TMCC3, LYN, GNB4, ATP5MC3, TSPAN4, ANXA2, CLSTN3, IGF2BP3, EEF2K, CYSLTR1, LPAR6, ANXA1, NRP1, SLC16A7, CEP85L, FMNL2, REEP5, FUT7, BEX3, SRGAP1, ATP2B4, CXCL8, SACM1L, FAM20A, TTYH3, SRPK2, TMBIM1, ACO2, NFE2L2, SLC9A9, SDHB, FMN1, ARSG, BICD1, TBC1D4, HIP1, ATP5PO, MAP1LC3A, PRXL2A, ANP32B, DTX2, NDUFB2, MRPL15, NCF1, CTSZ, RRAGC, SSBP2, PTPN7, LRRC8C, DENND10, IFI6, LY6E, PRKCA, GADD45GIP1, ANKRD44, BCL6, TIGAR, EBI3, MIOS, CHI3L2, MPEG1, P2RX1, RHOU, DHX32, RESF1, NEDD9, LSP1, TNIP3, TMEM131L, ZDHHC14, GNB5, RASA2, MAEA, CPM, KLHL22, P2RY13, SCAMP1, ENOSF1, KIFC3, ANXA4, TMEM208, LRRC8D, JHY, MT-CO1, STN1, SSH3, SEL1L3, C1orf122, TIMM50, IL1RAP, CORO1A, ATP2C1, ATP6V0C, MPP1, TEC, RTF2, ADAM10, SEMA3A, TNIP1, LITAF, C1QA, PPP1CB, FCGR3A, SPATA13, WDR11, DNAJC11, SQSTM1, CALM3, FRMD4B, SAMHD1, PPCDC, LGALS12, DDB1, TAPT1, RNF175, DPP7, CFP, MTUS1, PAN3, PPP1R14C, CLNK, APEX1, CPT2, PCNX2, RPS6KA3, SCP2, STXBP1, TAF7, SLC35H1, OPHN1, COA3, IL2RG, ADAM9, CEBPD, FNBP1, CARD11, PIM3, CASK, RAB27A, CPVL, CHD6, HEG1, CHCHD10, UST, UBXN11, RYBP, SNX2, PTMS, CD1B, ADAT2, PPM1G, HIF1A, RASSF5, ETF1, PLAGL2, SLC12A9, ALS2, FCER1A, PPFIBP2, AHCY, GSTM3, SCCPDH, GK, LPGAT1, CTSA, MAP2K1, MT-CYB, GLRX, PARP14, ALOX5AP, PTGS2, PRR5, AOC1, SDCBP, CSNK2B, AGTPBP1, TM2D2, CD1C, GPI, COL19A1, CD1E, DISC1, AMDHD2, KIF13B, FAM78A, MBOAT7, RNF125, SMPDL3B, PLD3, ATP2A3, RUBCNL, STXBP2, CSF2RA, S100B, PRDX2, ETV6, DBNL, CPNE8, TSPO, RUFY3, BMP2K, TNS3, EPB41L2, LPAR5, JPT1, TAF9, VSIG4, GPSM3, PDE4B, PHLPP1, ABCC5, RABEPK, WAS, ISCU, EPB41L3, WASHC4, NAA20, TBC1D8, LY75, ATP6AP1, SLC7A6, ABCA7, CCDC68, KMO, HPS4, ALDH7A1, IL1B, PIGR, NEU1, DENND3, RAB13, MAX, DGKD, P2RX4, SGPL1, TMEM92, KDM6A, KRT18, OTULIN, OLFML2B, MACROD2, CLCN4, FAM107B, RMND5B, TRPM2, AIG1, SKIL, CDC42BPA, SFMBT2, PSENEN, IMPA2, LACC1, PFDN5, DHRS4L2, ZNF652, CPQ, ARFIP1, CDC42SE1, FAM234A, MEF2A, MYCBP, RDX, RASSF4, DNAJC10, LYRM4, ADA, TULP4, GASK1B, SLC1A3, AMPD3, ANK2, LRP1, DAB2, ABCA1, MT-ND4, CELF2, ABCE1
Column: 44477_2025_2_MOESM3_ESM.xlsx-iMGL3-Gene

Paper: PMC12310243 (part 2 of 3)
